Paper: PMC10821928
Gene lists read by software from the paper's tables and supplementary files (Rummagene). Names were converted to human gene symbols, whatever the organism studied; row order is not kept.

Column: 41598_2024_Article_52341.nxml-Table_1-Cluster
Genes (10): SUPT20H, C3, C2, C4A, C12orf57, C9, C7, C6, PLAC8, C5
